Paper: PMC12877953
Gene lists read by software from the paper's tables and supplementary files (Rummagene). Names were converted to human gene symbols, whatever the organism studied; row order is not kept.

Column: CPR-59-e70096-s001.docx-0-Primers
Genes (30): NTRK2 KIF11 GDF6 KIF20B MAP2K6 NEDD9 PCDHAC2 CD4 DLX5 BGLAP MAPK13 ALDH3A1 RUNX2 FAM20A TDRD12 RNF152 SULF1 SPP1 ACAN PRAME KNL1 DISP3 MKI67 NCAPD2 RGS2 PCDH17 BMP6 MEF2B HCK KIF14

Column: CPR-59-e70096-s001.docx-1-Gene_name
Genes (45): ITGB5 ATP1B1 PRTG CNTN1 PCDHAC2 PCDHGA1 HAPLN1 CYP1B1 SEMA4D OMD COL18A1 CLCA2 CLDN23 CD4 JUP NEDD9 LAMA1 ITGB3 TNC EDIL3 CNTN4 PCDH17 ACAN HCK ITGBL1 AMIGO2 MCAM MTSS1 RIPOR2 AMBP EFNB1 ITGA7 MFGE8 LSAMP DGCR6 NCAM2 CDH2 PCDH1 ADAMTSL1 ICAM2 HAPLN3 COL7A1 CTNND2 PCDH10 PLXNC1

Column: CPR-59-e70096-s001.docx-1-Ensembl_Gene_ID
Genes (43): MFGE8 LSAMP AMBP OMD EDIL3 CDH2 ADAMTSL1 PCDH10 CLCA2 JUP ITGA7 CTNND2 CLDN23 MTSS1 ATP1B1 TNC ITGB3 CNTN4 COL7A1 SEMA4D PLXNC1 HAPLN3 COL18A1 CD4 LAMA1 HCK NCAM2 EFNB1 PCDHAC2 PCDH17 ITGBL1 NEDD9 RIPOR2 CYP1B1 ACAN PRTG AMIGO2 PCDH1 DGCR6 PCDHGA1 ITGB5 MCAM ICAM2

Column: CPR-59-e70096-s001.docx-2-Gene_name
Genes (32): FST RBL1 SPOCD1 RARRES2 HCK DISP3 CCHCR1 PRAME FGF5 NTRK2 STYK1 TDRD12 NXN HHEX PMP22 SEMA6A SFRP4 FLNC MYBL1 ID4 FSTL3 MEF2B NEDD4L CENPF SMOC1 DLX5 ETV4 FOXE1 INHBA ECT2 RXFP1 PPDPF

Column: CPR-59-e70096-s001.docx-2-Ensembl_Gene_ID
Genes (31): NTRK2 SMOC1 CCHCR1 FST PMP22 STYK1 SEMA6A ETV4 NEDD4L MYBL1 NXN ID4 HHEX FLNC HCK FGF5 SPOCD1 DISP3 CENPF ECT2 RXFP1 PRAME DLX5 RBL1 RARRES2 TDRD12 SFRP4 FSTL3 PPDPF INHBA FOXE1

Column: CPR-59-e70096-s001.docx-3-Gene_names; CPR-59-e70096-s001.docx-3-Ensembl_Gene_ID
Genes (26): CDT1 LIN9 CDKN2C RGS2 MCM3 SMC4 CHAF1B KIF11 MCM2 RBL1 HELLS TP63 MAPK13 FANCI CDKN2A MCM4 MCM8 NEDD9 MIS18BP1 MKI67 UHRF1 MCM5 MCM7 KIF20B SMC2 CABLES2

Column: CPR-59-e70096-s001.docx-4-Gene_names; CPR-59-e70096-s001.docx-4-Ensembl_Gene_ID
Genes (28): KIF20B AREG ALDH3A1 BMP6 PRAME NTRK2 FGF5 BAMBI ADRA2A FLT1 BST1 HCLS1 HCK IGF2 FOXM1 FBXO5 LRP5 TBX3 HAPLN3 HTR2B TNC CDCA7L CTSH TBX2 ADM KIF14 EZH2 ATF3

Column: CPR-59-e70096-s001.docx-5-Gene_names
Genes (31): GPSM2 CCNF FBXO5 KIF18B NCAPD3 KIF14 NCAPH MIS18BP1 CDC6 CDCA7L ZWILCH HELLS NCAPG2 MCM5 CDT1 SKA1 KIF20B SMC2 SMC4 CABLES2 KIF11 SPAG5 NCAPD2 CCNA2 NEDD9 SACK1D KNTC1 MASTL TPX2 KNL1 CENPF

Column: CPR-59-e70096-s001.docx-5-Ensembl_Gene_ID
Genes (30): KIF20B TPX2 KNTC1 ZWILCH CENPF HELLS KNL1 MCM5 CABLES2 NEDD9 CDT1 MASTL NCAPG2 CCNF SACK1D SMC2 MIS18BP1 NCAPD2 CCNA2 CDCA7L KIF18B CDC6 GPSM2 KIF14 SPAG5 NCAPD3 FBXO5 KIF11 SMC4 NCAPH

Column: CPR-59-e70096-s001.docx-6-Gene_names; CPR-59-e70096-s001.docx-6-Ensembl_Gene_ID
Genes (27): SLC40A1 HELLS ESPL1 PHLDA1 CTSH SEMA6A TBX2 PRUNE2 DAPK1 IGFBP3 CDKN2A GDF6 DAPK2 CKAP2 PRAME MELK MAP2K6 SULF1 SMO TPX2 STK17A MCM2 TNFSF15 TP63 RNF152 GJA1 SERPINB9
